Paper: PMC6361919
Source: Rummagene, which extracts columns of genes from supplementary tables. Genes are given as human symbols even where the study used another organism, and not in the table's order.

Column: 41598_2018_37692_MOESM1_ESM.docx-1-Gene
Caption: that mRNA copy numbers of FLNA, sst2, sst5 and D2 in somatotropinomas ranged from 82**1**  Supplemental file
Genes (5): ACTB, DIO2, GAPDH, FLNA, HPRT1
